Gene lists read by software from the paper's tables and supplementary files (Rummagene). Names were converted to human gene symbols, whatever the organism studied; row order is not kept.

Genes (85): TXNIP, TENT5A, LAMP3, IFITM3, RIPK2, CMTR1, IRF2, RSAD2, TRIM21, IFIH1, TRIM25, HELZ2, IFITM1, TRAFD1, OASL, IFI35, CCRL2, IFI44, TRIM26, HLA-C, IFIT2, UBA7, IRF1, OGFR, DDX60, BST2, PSME2, CMPK2, CNP, TDRD7, GBP2, CSF1, EPSTI1, TRIM5, BATF2, NCOA7, STAT2, HERC6, MVB12A, ISG20, EIF2AK2, USP18, GMPR, ADAR, PNPT1, DHX58, IFI44L, IFIT3, SP110, NUB1, CASP1, MOV10, PROCR, B2M, SAMD9L, ELF1, CASP8, SLC25A28, ISG15, IL7, OAS1, LGALS3BP, GBP4, PARP9, IL15, SAMD9, PSMA3, TMEM140, PLSCR1, TRIM14, IL4R, IRF7, LPAR6, CD74, C1S, PARP12, NMI, CXCL11, UBE2L6, MX1, CD47, SELL, RTP4, LAP3, PARP14
Column: Table_1.xlsx-Sheet_1-ID

Paper: PMC11116600
